Paper: PMC11950924
Source: Rummagene, which extracts columns of genes from supplementary tables. Genes are given as human symbols even where the study used another organism, and not in the table's order.

Column: pkaf014.nxml-Table_1-Nearest_gene_s
Genes (9): APOBEC3A, CCNE1, MCF2L, MIPOL1, NAT2, PAG1, PSCA, SLC14A1, TP63
